Paper: PMC9507966 (part 1 of 3)
Gene lists read by software from the paper's tables and supplementary files (Rummagene). Names were converted to human gene symbols, whatever the organism studied; row order is not kept.

Column: 41594_2022_819_MOESM15_ESM.xlsx-Extended_Data_Fig_4a-gene_id; 41594_2022_819_MOESM15_ESM.xlsx-Extended_Data_Fig_4a-gene_name
Genes (679): ABCB1, ABCB7, ABCD3, ABHD3, ACAT2, ACOT13, ACOT7, ACTG1, ADGRL2, ADK, ADM5, ADPGK, AGRN, AHCY, AIMP1, AKR1B1, AKR1C2, ALG13, ALKBH7, AMD1, ANAPC10, AP1S1, AP1S2, AP2A1, AP2A2, AP2B1, AP3B1, APEH, APOOL, ARMC6, ASPNAT, ASTE1, ATAD2, ATAD3A, ATG101, ATL3, ATP13A1, ATP5F1C, ATP5F1D, ATP5MC1, ATP5MC2, ATP5MG, ATP5PO, ATRNL1, AUNIP, BAG2, BARD1, BGLAP, BRF1, BRIP1, BRMS1, BTF3, BTG3, BYSL, C12orf60, C1QBP, C3orf38, C5orf34, CA8, CACHD1, CAND2, CAPN2, CAPRIN1, CASP8AP2, CCDC138, CCDC167, CCDC83, CCNC, CCND3, CCNE1, CCNE2, CCNI, CCT2, CCT4, CCT6A, CD44, CDC25A, CDC45, CDC6, CDKAL1, CENPK, CENPQ, CENPW, CFL2, CHAC2, CHAF1A, CHAF1B, CHCHD3, CHEK1, CHKA, CHP1, CIP2A, CIRBP, CISD1, CLIC3, CLN6, CLPTM1, CNIH1, CNN2, CNOT9, COA1, COA6, COCH, COL18A1, COL3A1, COL4A1, COL6A2, COMMD8, COPS3, COQ3, COX7A2L, CPT1A, CRTAP, CRYBG2, CSDE1, CTNNAL1, CTSH, CTU2, CUL2, CYB5B, CYP20A1, DCK, DCLRE1A, DCUN1D1, DDX20, DDX56, DEPDC4, DHX37, DIAPH2, DIAPH3, DMC1, DNAJA1, DNAJA2, DNAJB1, DNAJC2, DNLZ, DOHH, DSCC1, DSN1, DUS3L, DUSP9, DUT, E2F1, E2F2, E2F8, EBP, ECSIT, EEF1A1, EEF1A2, EEF1B2, EEF1D, EEF1E1, EEF1G, EEF2, EIF2A, EIF2B3, EIF2S3, EIF3E, EIF3F, EIF3H, EIF3K, EIF3L, EIF3M, EIF4B, ELOVL6, EMG1, ENDOG, ERCC6L, ESCO2, ESYT2, ETHE1, ETNK1, EVPL, EXO1, EXOSC4, EXOSC9, EYA2, FADS1, FAF1, FAH, FAM114A1, FAM185A, FANCB, FASN, FASTKD5, FAU, FBXO25, FBXO5, FCHO2, FGFBP2, FGFR1OP2, FIRRM, FITM2, FKBP11, FKBP14, FKBP4, FKBP9, FNTA, FSD1, FXR1, GADD45GIP1, GAL, GALE, GALNT2, GAMT, GAPDH, GARS1, GCN1, GDI2, GEMIN2, GEMIN6, GINS2, GINS4, GJB2, GLRX3, GMDS, GNL2, GPATCH2, GPI, GPR137C, GPR180, GPS2, GPX8, GRB14, GYG1, H3C7, HAT1, HAUS7, HELLS, HES6, HGS, HHEX, HMGA1, HMGCS1, HNRNPA1, HOMER1, HPDL, HPRT1, HS6ST2, HSD11B2, HSP90AB1, HSPA14, HSPA4, HSPA8, HSPE1, HSPG2, HSPH1, HTRA1, HYKK, ID3, IDE, IDI1, IGFBP7, IGFL1, IL17RB, IMPDH2, INHBE, INTS10, IPO5, IPO7, ISOC2, JMJD6, KARS1, KHK, KHSRP, KIF3A, KLHL13, KPNA3, KYNU, LAMA5, LARP4, LBHD1, LCMT1, LINS1, LMF2, LOXL4, LRP8, LRRC47, LTA4H, LTV1, LUC7L, LYAR, LYPLA1, MAK16, MALT1, MAP2K6, MAPKAPK2, MAT2A, MATCAP2, MCM10, MCM5, MCM6, MCRIP2, ME1, MED10, MED21, MELK, MIPOL1, MIX23, MND1, MNS1, MOGS, MPHOSPH6, MRPL1, MRPL12, MRPL23, MRPL27, MRPL30, MRPL32, MRPL36, MRPL47, MRPL48, MRPL58, MRPS12, MRPS23, MRPS30, MRPS34, MRPS6, MRTO4, MSH2, MSH6, MTA1, MTCH1, MTERF3, MTFP1, MTHFD1L, MTHFD2L, MTHFS, MTO1, MVD, MYH14, MZT2B, NAA10, NAA15, NACA, NAP1L1, NARF, NASP, NCAPH, NCBP1, NCLN, NDUFAF2, NDUFAF4, NDUFAF5, NDUFB4, NDUFS6, NFE2L2, NFE2L3, NID1, NME2, NMU, NOP53, NPM1, NPTN, NR2C2AP, NSMCE2, NSUN2, NT5C3A, NT5DC2, NTAN1, NTMT1, NUBP1, NUDT1, NUDT15, NUDT16L1, NUP35, NUP58, NUP85, OBI1, ODAM, ODC1, OLA1, OSBPL6, OTUD3, P2RY6, P4HB, PABPC1, PABPC4, PABPC4L, PACS1, PAK1IP1, PARPBP, PARVA, PARVB, PAXBP1, PC, PCBP4, PCLAF, PCOLCE2, PCSK9, PCYT1A, PDCD2, PDHA1, PDPR, PDSS1, PFDN5, PFDN6, PGBD1, PGLS, PGLYRP2, PGM1, PHF5A, PHGDH, PIGL, PIR, PLA2G3, PMAIP1, PNKP, PNN, POGLUT3, POLE2, POLQ, POLR1C, POLR3K, PPA2, PPIC, PPIF, PPIH, PPM1D, PRAME, PRCP, PRELID3B, PRIM1, PRIM2, PRMT3, PRPF38B, PRTFDC1, PSAT1, PSMA3, PSMC4, PSMD3, PSMD5, PSMD8, PSME2, PSMG3, PSPH, PTGES2, PTK7, PTPRS, PTRHD1, PUDP, QARS1, RABGGTB, RACK1, RAD51, RAD51AP1, RAD51B, RAD54B, RAN, RANBP1, RAP1GDS1, RBBP4, RBM25, RBM3, RBM39, RDH11, RDH13, REEP1, RFC2, RFC4, RFC5, RIBC2, RIF1, RIOK2, RIOK3, RMI1, RPAP3, RPF2, RPL10, RPL10A, RPL11, RPL12, RPL13, RPL13A, RPL14, RPL15, RPL17, RPL18, RPL18A, RPL19, RPL21, RPL22, RPL22L1, RPL23, RPL24, RPL26, RPL27, RPL27A, RPL28, RPL29, RPL3, RPL30, RPL31, RPL32, RPL34, RPL35, RPL36, RPL36A, RPL37, RPL37A, RPL38, RPL39, RPL39L, RPL4, RPL41, RPL5, RPL6, RPL7, RPL7A, RPL8, RPL9, RPLP0, RPLP1, RPLP2, RPN1, RPS10, RPS11, RPS12, RPS13, RPS14, RPS15, RPS15A, RPS16, RPS19, RPS2, RPS20, RPS21, RPS23, RPS24, RPS25, RPS26, RPS27, RPS27A, RPS28, RPS29, RPS3, RPS3A, RPS4X, RPS5, RPS6, RPS7, RPS8, RPS9, RSL1D1, RTRAF, RWDD1, S100A4, S100A8, SAAL1, SACK1H, SACM1L, SCFD2, SCRN1, SDF2L1, SEC14L1, SEC23IP, SECTM1, SELENOK, SELENOO, SEPTIN8, SERPINB6, SFXN4, SHCBP1, SIGMAR1, SIRAL1, SKA3, SKIDA1, SLC19A1, SLC25A10, SLC25A12, SLC25A19, SLC25A21, SLC25A3, SLC25A4, SLC25A5, SLC29A1, SLC2A6, SLC36A4, SLC44A3, SLC52A2, SLC7A11, SLCO4A1, SLF1, SLIRP, SMC5, SMYD2, SNRNP40, SNRNP70, SNRPE, SNX4, SNX5, SNX6, SOD1, SPART, SPAST, SPHK1, SRP72, SRSF1, SRSF11, SSR4, STX12, SULT2B1, SUPT3H, TAF10, TAGLN, TARBP1, TARDBP, TARS1, TDRD7, TFAM, THOC1, THOC5, THOP1, TIA1, TIFA, TIMM10, TIMM21, TIMM44, TIMM50, TIPIN, TK1, TKT, TMED10, TMEM123, TMEM126A, TMEM132A, TMEM138, TMEM201, TMEM97, TMPO, TNFRSF12A, TOM1L1, TOMM20, TOMM40, TPP2, TPRKB, TPT1, TRMU, TRPC4AP, TRPM2, TSC2, TTC21B, TTLL12, TUBA4A, TUBB, TUBB3, TXNDC15, TXNDC5, TYMS, UAP1L1, UBA52, UBE2T, UBE3D, UBL4A, UCHL5, UCK2, UEVLD, UFD1, UQCC2, UQCC5, USP39, VAPB, VDAC1, VIM, VPS13C, VPS35, WDR4, WDR76, WDR89, WRAP53, YBX1, YBX3, ZC3H14, ZNF143, ZNF274, ZNF367, ZNF593, ZUP1, ZWILCH

Column: 41594_2022_819_MOESM19_ESM.xlsx-Extended_Data_Fig_7-gene_id
Genes (147): ADAM12, AK4, AKR1B1, AMOT, APBB1IP, ARHGEF39, ARID3A, ARID5B, ARL10, ARRDC2, ASL, ASTN2, ATP6V0C, ATP6V1E1, C3, CACYBP, CCDC51, CCN3, CCNG2, CCSER2, CEBPB, CES2, CHST9, CNDP2, CPNE8, CRYAB, CTSA, CTSD, DERA, DHRS13, DNAJC6, DPH1, EDN1, EGFR, EGLN1, ELL2, ENO3, ENOSF1, ERO1A, EVA1A, FABP6, FAM110B, FAM149A, FAM3A, FMNL2, FZD1, GAL3ST1, GALE, GALNT10, GET1, GPR146, GPR160, H2BC5, HERC3, HHAT, HLA-DRB1, HMGA1, HMGCS1, HOXA4, HSF2BP, IARS1, INTS3, JAZF1, JCAD, KCNJ15, KCNMA1, LEPROT, LUZP1, LYRM1, MAPRE2, MCRIP2, MDM2, MIF, MITF, MIX23, MLLT3, MRPL14, MTCL1, MXI1, MXRA7, NCOR2, NEDD4, NEDD4L, NF1, NT5C, NT5C3A, OCEL1, OSBPL1A, PALM2AKAP2, PARN, PCGF5, PDHX, PHLDA3, PIGH, PIK3R3, PLAAT4, PLOD2, POFUT4, POM121C, PPAN, PPM1D, PPP1R13L, PPP1R16A, PPP4R2, PRKAA2, PRKCE, RABGAP1L, RASSF4, RGS5, RNF213, RNGTT, RORA, RTL8C, RUNX1, SEC23B, SFRP4, SIGIRR, SLC25A25, SLC43A2, SLC4A2, SNX25, SP140, SPAG4, SPOCK1, STC1, SVIL, TCEA2, TERF1, TMCC1, TMEM205, TMEM44, TMEM45A, TNFRSF1A, TNIP1, TNS1, TNS3, TRIB3, TSC22D1, TUSC3, TXNDC11, UAP1, VEGFA, VGF, WFDC3, XPO6, ZNF106, ZNF395

Column: 41594_2022_819_MOESM6_ESM.xlsx-mTOR_sensitivity_of_HIF_targets-Unnamed_2
Caption: association between the two regulatory modes (Spearman’s ρ = 0.04, P < 1 × 10−**3**)  mTOR sensitivity of HIF target genes
Genes (373): ABCA3, ABLIM3, ACAP1, ACAT2, ADAM18, ADM, AGTPBP1, AK4, AKAP12, ALDOA, ALDOC, ALKBH5, ANKRD13A, ANKRD36, ANKRD36B, ANKRD37, ANKZF1, ANO7, APLN, ARB2A, ARFGEF3, ARHGAP22, ARID3A, ARID5B, ARL10, ARLN, ARRDC3, ARRDC4, B3GNT4, B4GALNT2, B9D2, BCKDHA, BEND5, BHLHE40, BICDL2, BNIP3, BNIP3L, BTG1, C17orf58, C19orf81, C1QL1, C1orf21, C21orf58, C2orf81, C8orf58, CA12, CA9, CALHM6, CAMK1D, CAMK4, CARD10, CCDC107, CCDC80, CCL28, CCNG2, CCNJL, CCSAP, CD274, CDC25C, CDCP1, CENPH, CENPK, CEP135, CEP192, CEP250, CFAP300, CFAP96, CGREF1, CHIC2, CHML, CIART, CLDN4, CMIP, CNRIP1, COQ8A, COX20, COXFA4L2, COXFA4L3, CSRP2, CXCL8, CYP51A1, DCBLD1, DCLRE1C, DCP2, DCUN1D4, DDIT4, DEPP1, DERA, DHCR7, DHRS13, DIPK2A, DNAH11, DNAJB2, DPYSL3, DTNA, DUSP1, DYNC2I1, E2F7, EDN1, EFNA3, EGLN1, EGLN3, ELL2, EMC9, ENO1, ENO2, ENPEP, ENPP3, EPOP, EPS8L1, ERBIN, ERO1A, ETS1, EXOC1, EXOSC5, F3, FABP6, FADS2, FAM149A, FAM162A, FAM20C, FAM216A, FAM241B, FAXC, FBXL13, FGF1, FGF11, FOXN3, GAL3ST1, GAPDH, GAS2L3, GBE1, GLIPR1, GLTP, GPI, GPR146, GPSM3, GPT2, GYS1, H2BC5, HBEGF, HDHD5, HERC3, HILPDA, HK1, HLA-DRB1, HMGCR, HMGCS1, HMOX1, HOMER2, HPCAL1, HSD17B7, HSF2BP, HSP90B1, HTR1F, IDI1, IGFBP3, IGSF23, IMPDH1, INSIG1, INSIG2, IRX3, ISG20, KALRN, KCNMA1, KCTD11, KDM2B, KDM3A, KDM4B, KIAA1191, KIAA1755, KIFAP3, KMO, KRCC1, KSR1, LBH, LDHA, LNPK, LOC112694756, LONP1, LOX, LOXL2, LPCAT1, LRAT, LRP2BP, LRRFIP1, LSM11, LURAP1L, MACC1, MAP1B, MAP2K1, MIF, MIMS1, MLYCD, MNS1, MPI, MPZL2, MRPL14, MRPS6, MSMO1, MTCL1, MTFP1, MTR, MTUS1, MVD, MVK, MXI1, MXRA7, MYH9, NAP1L1, NCKIPSD, NCOR2, NDRG1, NDUFC1, NEDD4, NEDD9, NF1, NGF, NOL3, NR3C1, NRN1, NTF3, NUDT11, NXPH4, OCEL1, P4HA1, P4HA2, PAICS, PAM, PDK1, PDK3, PER3, PEX11A, PFKFB4, PGAM1, PGK1, PGM1, PHEX, PHF10, PHKA2, PIGA, PIH1D1, PLAGL1, PLOD2, PLPPR5, PM20D2, PMP22, PNRC1, POFUT4, POLR2H, PORCN, POU3F3, PPP1R13L, PPP1R14C, PPP1R3C, PPP2R5B, PRELID2, PSG5, PTPRO, PTPRR, QSOX1, RAB20, RAB42, RAB6B, RAB8B, RASSF4, RBCK1, RELT, RETREG1, RIMKLA, RIOK3, RIT1, RLF, RNASE4, RNF145, RNF24, RNMT, ROPN1L, RORA, RRAGA, RRAGD, RTKN2, SAMD4A, SAP30, SCD, SCN9A, SEC14L2, SEC14L6, SEC61G, SEMA5B, SEMA6A, SEMA7A, SERPINB8, SERPINE1, SGTB, SKA1, SLC15A4, SLC16A3, SLC1A1, SLC25A36, SLC2A1, SLC2A3, SLC36A4, SLC7A5, SLC8A1, SLCO4C1, SMAD7, SMPDL3A, SNTA1, SNX25, SORBS1, SPAG4, SPNS2, SQLE, SRSF12, SRSF9, SSBP2, STARD4, STBD1, STC1, STC2, STX2, SYT13, SYTL2, SYTL3, TAGLN, TBC1D25, TBXAS1, TDP1, TGFB1, TGFBI, TLCD3A, TLE6, TLR3, TMCC1, TMEM145, TMEM44, TMEM45A, TMSB10, TMSB15A, TNFAIP6, TNFAIP8, TNIP1, TNNT1, TNS1, TPI1, TRAIP, TRIB3, TRNAU1AP, TSC22D3, TSPAN2, TTLL7, TUBA4A, TUBB6, UACA, UAP1, UBA6, UCN2, ULBP1, VCAN, VEGFA, VIM, VKORC1, WASHC3, WDR54, WFDC3, YPEL1, ZNF160, ZNF292, ZNF395, ZNF654, ZNF93, ZP1

Column: 41594_2022_819_MOESM6_ESM.xlsx-mTOR_sensitivity_of_HIF_targets-Unnamed_3
Caption: association between the two regulatory modes (Spearman’s ρ = 0.04, P < 1 × 10−**3**)  mTOR sensitivity of HIF target genes
Genes (373): ABCA3, ABLIM3, ACAP1, ACAT2, ADAM18, ADM, AGTPBP1, AK4, AKAP12, ALDOA, ALDOC, ALKBH5, ANKRD13A, ANKRD36, ANKRD36B, ANKRD37, ANKZF1, ANO7, APLN, ARB2A, ARFGEF3, ARHGAP22, ARID3A, ARID5B, ARL10, ARLN, ARRDC3, ARRDC4, B3GNT4, B4GALNT2, B9D2, BCKDHA, BEND5, BHLHE40, BICDL2, BNIP3, BNIP3L, BTG1, C17orf58, C19orf81, C1QL1, C1orf21, C21orf58, C2orf81, C8orf58, CA12, CA9, CALHM6, CAMK1D, CAMK4, CARD10, CCDC107, CCDC80, CCL28, CCNG2, CCNJL, CCSAP, CD274, CDC25C, CDCP1, CENPH, CENPK, CEP135, CEP192, CEP250, CFAP300, CFAP96, CGREF1, CHIC2, CHML, CIART, CLDN4, CMIP, CNRIP1, COQ8A, COX20, COXFA4L2, COXFA4L3, CSRP2, CXCL8, CYP51A1, DCBLD1, DCLRE1C, DCP2, DCUN1D4, DDIT4, DEPP1, DERA, DHCR7, DHRS13, DIPK2A, DNAH11, DNAJB2, DPYSL3, DTNA, DUSP1, DYNC2I1, E2F7, EDN1, EFNA3, EGLN1, EGLN3, ELL2, EMC9, ENO1, ENO2, ENPEP, ENPP3, EPOP, EPS8L1, ERBIN, ERO1A, ETS1, EXOC1, EXOSC5, F3, FABP6, FADS2, FAM149A, FAM162A, FAM20C, FAM216A, FAM241B, FAXC, FBXL13, FGF1, FGF11, FOXN3, GAL3ST1, GAPDH, GAS2L3, GBE1, GLIPR1, GLTP, GPI, GPR146, GPSM3, GPT2, GYS1, H2BC5, HBEGF, HDHD5, HERC3, HILPDA, HK1, HLA-DRB1, HMGCR, HMGCS1, HMOX1, HOMER2, HPCAL1, HSD17B7, HSF2BP, HSP90B1, HTR1F, IDI1, IGFBP3, IGSF23, IMPDH1, INSIG1, INSIG2, IRX3, ISG20, KALRN, KCNMA1, KCTD11, KDM2B, KDM3A, KDM4B, KIAA1191, KIAA1755, KIFAP3, KMO, KRCC1, KSR1, LBH, LDHA, LNPK, LONP1, LOX, LOXL2, LPCAT1, LRAT, LRP2BP, LRRFIP1, LSM11, LURAP1L, MACC1, MAP1B, MAP2K1, MIF, MIMS1, MLYCD, MNS1, MPI, MPZL2, MRPL14, MRPS6, MSMO1, MTCL1, MTFP1, MTR, MTUS1, MVD, MVK, MXI1, MXRA7, MYH9, NAP1L1, NCKIPSD, NCOR2, NDRG1, NDUFC1, NEDD4, NEDD9, NF1, NGF, NOL3, NR3C1, NRN1, NTF3, NUDT11, NXPH4, OCEL1, P4HA1, P4HA2, PAICS, PAM, PDK1, PDK3, PER3, PEX11A, PFKFB4, PGAM1, PGK1, PGM1, PHEX, PHF10, PHKA2, PIGA, PIH1D1, PLAGL1, PLOD2, PLPPR5, PM20D2, PMP22, PNRC1, POFUT4, POLR2H, PORCN, POU3F3, PPP1R13L, PPP1R14C, PPP1R3C, PPP2R5B, PRELID2, PSG5, PTPRO, PTPRR, QSOX1, RAB20, RAB42, RAB6B, RAB8B, RASSF4, RBCK1, RELT, RETREG1, RFLNA, RIMKLA, RIOK3, RIT1, RLF, RNASE4, RNF145, RNF24, RNMT, ROPN1L, RORA, RRAGA, RRAGD, RTKN2, SAMD4A, SAP30, SCD, SCN9A, SEC14L2, SEC14L6, SEC61G, SEMA5B, SEMA6A, SEMA7A, SERPINB8, SERPINE1, SGTB, SKA1, SLC15A4, SLC16A3, SLC1A1, SLC25A36, SLC2A1, SLC2A3, SLC36A4, SLC7A5, SLC8A1, SLCO4C1, SMAD7, SMPDL3A, SNTA1, SNX25, SORBS1, SPAG4, SPNS2, SQLE, SRSF12, SRSF9, SSBP2, STARD4, STBD1, STC1, STC2, STX2, SYT13, SYTL2, SYTL3, TAGLN, TBC1D25, TBXAS1, TDP1, TGFB1, TGFBI, TLCD3A, TLE6, TLR3, TMCC1, TMEM145, TMEM44, TMEM45A, TMSB10, TMSB15A, TNFAIP6, TNFAIP8, TNIP1, TNNT1, TNS1, TPI1, TRAIP, TRIB3, TRNAU1AP, TSC22D3, TSPAN2, TTLL7, TUBA4A, TUBB6, UACA, UAP1, UBA6, UCN2, ULBP1, VCAN, VEGFA, VIM, VKORC1, WASHC3, WDR54, WFDC3, YPEL1, ZNF160, ZNF292, ZNF395, ZNF654, ZNF93, ZP1

Column: 41594_2022_819_MOESM12_ESM.xlsx-Fig_5d-gene_id
Genes (304): ABLIM3, ACAP1, ACAT2, ADAM18, ADM, AGTPBP1, AK4, AKAP12, ALDOA, ALDOC, ALKBH5, ANKRD13A, ANKRD37, ANKZF1, APLN, ARFGEF3, ARID3A, ARID5B, ARL10, ARRDC3, B3GNT4, B4GALNT2, B9D2, BCKDHA, BHLHE40, BICDL2, BNIP3, BNIP3L, BTG1, C17orf58, C1QL1, C1orf21, C8orf58, CA12, CA9, CALHM6, CAMK4, CARD10, CCDC107, CCDC80, CCL28, CCNG2, CCNJL, CCSAP, CD274, CDC25C, CDCP1, CENPH, CEP250, CFAP300, CFAP96, CGREF1, CHML, CIART, CMIP, CNRIP1, COX20, COXFA4L2, COXFA4L3, CSRP2, DCLRE1C, DDIT4, DEPP1, DERA, DHCR7, DHRS13, DIPK2A, DNAH11, DNAJB2, DPYSL3, DTNA, DUSP1, DYNC2I1, E2F7, EDN1, EFNA3, EGLN1, EGLN3, ELL2, EMC9, ENO1, ENO2, ENPEP, ENPP3, EPS8L1, ERO1A, ETS1, EXOSC5, F3, FABP6, FADS2, FAM149A, FAM162A, FAM216A, FAM241B, FBXL13, FGF11, FOXN3, GAL3ST1, GAPDH, GAS2L3, GBE1, GLIPR1, GLTP, GPI, GPSM3, GYS1, H2BC5, HBEGF, HDHD5, HERC3, HILPDA, HK1, HLA-DRB1, HMGCR, HMGCS1, HMOX1, HOMER2, HPCAL1, HSF2BP, HSP90B1, HTR1F, IGFBP3, IGSF23, IMPDH1, INSIG1, INSIG2, ISG20, KALRN, KCNMA1, KCTD11, KDM2B, KDM3A, KDM4B, KIAA1191, KIAA1755, KMO, KRCC1, KSR1, LDHA, LNPK, LOC112694756, LONP1, LOX, LOXL2, LPCAT1, LRP2BP, LRRFIP1, LSM11, MACC1, MAP1B, MAP2K1, MIF, MIMS1, MLYCD, MPI, MPZL2, MRPL14, MRPS6, MTCL1, MTFP1, MTR, MTUS1, MVD, MXI1, MXRA7, MYH9, NAP1L1, NCKIPSD, NCOR2, NDRG1, NDUFC1, NEDD4, NEDD9, NF1, NGF, NOL3, NR3C1, NRN1, NTF3, NXPH4, OCEL1, P4HA1, P4HA2, PAICS, PAM, PDK1, PDK3, PER3, PEX11A, PFKFB4, PGAM1, PGK1, PGM1, PHEX, PHKA2, PIH1D1, PLAGL1, PLOD2, PLPPR5, PNRC1, POFUT4, POLR2H, PORCN, POU3F3, PPP1R13L, PPP1R3C, PPP2R5B, PRELID2, PSG5, PTPRR, QSOX1, RAB20, RAB42, RAB6B, RAB8B, RASSF4, RBCK1, RELT, RIMKLA, RIOK3, RIT1, RLF, RNASE4, RNF24, RNMT, ROPN1L, RORA, RRAGA, RRAGD, RTKN2, SAMD4A, SAP30, SCD, SEC14L2, SEC14L6, SEC61G, SEMA5B, SEMA7A, SERPINE1, SGTB, SLC15A4, SLC16A3, SLC1A1, SLC25A36, SLC2A1, SLC2A3, SLC36A4, SLC7A5, SLC8A1, SLCO4C1, SMAD7, SMPDL3A, SNX25, SORBS1, SPAG4, SPNS2, SQLE, SRSF12, SRSF9, SSBP2, STBD1, STC1, STC2, STX2, SYT13, SYTL2, SYTL3, TBXAS1, TDP1, TGFB1, TGFBI, TLCD3A, TLE6, TLR3, TMCC1, TMEM44, TMEM45A, TMSB10, TNFAIP6, TNFAIP8, TNNT1, TNS1, TPI1, TRAIP, TRIB3, TRNAU1AP, TSC22D3, TSPAN2, TUBA4A, TUBB6, UACA, UBA6, UCN2, VEGFA, VIM, VKORC1, WDR54, WFDC3, ZNF160, ZNF292, ZNF395, ZNF654, ZP1

Column: 41594_2022_819_MOESM12_ESM.xlsx-Fig_5d-gene_name
Genes (304): ABLIM3, ACAP1, ACAT2, ADAM18, ADM, AGTPBP1, AK4, AKAP12, ALDOA, ALDOC, ALKBH5, ANKRD13A, ANKRD37, ANKZF1, APLN, ARFGEF3, ARID3A, ARID5B, ARL10, ARRDC3, B3GNT4, B4GALNT2, B9D2, BCKDHA, BHLHE40, BICDL2, BNIP3, BNIP3L, BTG1, C17orf58, C1QL1, C1orf21, C8orf58, CA12, CA9, CALHM6, CAMK4, CARD10, CCDC107, CCDC80, CCL28, CCNG2, CCNJL, CCSAP, CD274, CDC25C, CDCP1, CENPH, CEP250, CFAP300, CFAP96, CGREF1, CHML, CIART, CMIP, CNRIP1, COX20, COXFA4L2, COXFA4L3, CSRP2, DCLRE1C, DDIT4, DEPP1, DERA, DHCR7, DHRS13, DIPK2A, DNAH11, DNAJB2, DPYSL3, DTNA, DUSP1, DYNC2I1, E2F7, EDN1, EFNA3, EGLN1, EGLN3, ELL2, EMC9, ENO1, ENO2, ENPEP, ENPP3, EPS8L1, ERO1A, ETS1, EXOSC5, F3, FABP6, FADS2, FAM149A, FAM162A, FAM216A, FAM241B, FBXL13, FGF11, FOXN3, GAL3ST1, GAPDH, GAS2L3, GBE1, GLIPR1, GLTP, GPI, GPSM3, GYS1, H2BC5, HBEGF, HDHD5, HERC3, HILPDA, HK1, HLA-DRB1, HMGCR, HMGCS1, HMOX1, HOMER2, HPCAL1, HSF2BP, HSP90B1, HTR1F, IGFBP3, IGSF23, IMPDH1, INSIG1, INSIG2, ISG20, KALRN, KCNMA1, KCTD11, KDM2B, KDM3A, KDM4B, KIAA1191, KIAA1755, KMO, KRCC1, KSR1, LDHA, LNPK, LONP1, LOX, LOXL2, LPCAT1, LRP2BP, LRRFIP1, LSM11, MACC1, MAP1B, MAP2K1, MIF, MIMS1, MLYCD, MPI, MPZL2, MRPL14, MRPS6, MTCL1, MTFP1, MTR, MTUS1, MVD, MXI1, MXRA7, MYH9, NAP1L1, NCKIPSD, NCOR2, NDRG1, NDUFC1, NEDD4, NEDD9, NF1, NGF, NOL3, NR3C1, NRN1, NTF3, NXPH4, OCEL1, P4HA1, P4HA2, PAICS, PAM, PDK1, PDK3, PER3, PEX11A, PFKFB4, PGAM1, PGK1, PGM1, PHEX, PHKA2, PIH1D1, PLAGL1, PLOD2, PLPPR5, PNRC1, POFUT4, POLR2H, PORCN, POU3F3, PPP1R13L, PPP1R3C, PPP2R5B, PRELID2, PSG5, PTPRR, QSOX1, RAB20, RAB42, RAB6B, RAB8B, RASSF4, RBCK1, RELT, RFLNA, RIMKLA, RIOK3, RIT1, RLF, RNASE4, RNF24, RNMT, ROPN1L, RORA, RRAGA, RRAGD, RTKN2, SAMD4A, SAP30, SCD, SEC14L2, SEC14L6, SEC61G, SEMA5B, SEMA7A, SERPINE1, SGTB, SLC15A4, SLC16A3, SLC1A1, SLC25A36, SLC2A1, SLC2A3, SLC36A4, SLC7A5, SLC8A1, SLCO4C1, SMAD7, SMPDL3A, SNX25, SORBS1, SPAG4, SPNS2, SQLE, SRSF12, SRSF9, SSBP2, STBD1, STC1, STC2, STX2, SYT13, SYTL2, SYTL3, TBXAS1, TDP1, TGFB1, TGFBI, TLCD3A, TLE6, TLR3, TMCC1, TMEM44, TMEM45A, TMSB10, TNFAIP6, TNFAIP8, TNNT1, TNS1, TPI1, TRAIP, TRIB3, TRNAU1AP, TSC22D3, TSPAN2, TUBA4A, TUBB6, UACA, UBA6, UCN2, VEGFA, VIM, VKORC1, WDR54, WFDC3, ZNF160, ZNF292, ZNF395, ZNF654, ZP1

Column: 41594_2022_819_MOESM5_ESM.xlsx-Alternative_TSS_genes-Unnamed_2
Caption: alternative TSS was induced in 85 genes and repressed in 64 genes (Supplementary Data **2**)  VHL-dependent alternative TSS genes and the translational effect
Genes (148): ADAM12, AK4, AKR1B1, AMOT, APBB1IP, ARHGEF39, ARID3A, ARID5B, ARL10, ARRDC2, ASL, ASTN2, ATP6V0C, ATP6V1E1, C3, CACYBP, CCDC51, CCN3, CCNG2, CCSER2, CEBPB, CES2, CHST9, CNDP2, CPNE8, CRYAB, CTSA, CTSD, DERA, DHRS13, DNAJC6, DPH1, EDN1, EGFR, EGLN1, ELL2, ENO3, ENOSF1, ERO1A, EVA1A, FABP6, FAM110B, FAM149A, FAM3A, FMNL2, FZD1, GAL3ST1, GALE, GALNT10, GET1, GPR146, GPR160, H2BC5, HERC3, HHAT, HLA-DRB1, HMGA1, HMGCS1, HOXA4, HSF2BP, IARS1, INTS3, JAZF1, JCAD, KCNJ15, KCNMA1, KSR1, LEPROT, LUZP1, LYRM1, MAPRE2, MCRIP2, MDM2, MIF, MITF, MIX23, MLLT3, MRPL14, MTCL1, MXI1, MXRA7, NCOR2, NEDD4, NEDD4L, NF1, NT5C, NT5C3A, OCEL1, OSBPL1A, PALM2AKAP2, PARN, PCGF5, PDHX, PHLDA3, PIGH, PIK3R3, PLAAT4, PLOD2, POFUT4, POM121C, PPAN, PPM1D, PPP1R13L, PPP1R16A, PPP4R2, PRKAA2, PRKCE, RABGAP1L, RASSF4, RGS5, RNF213, RNGTT, RORA, RTL8C, RUNX1, SEC23B, SFRP4, SIGIRR, SLC25A25, SLC43A2, SLC4A2, SNX25, SP140, SPAG4, SPOCK1, STC1, SVIL, TCEA2, TERF1, TMCC1, TMEM205, TMEM44, TMEM45A, TNFRSF1A, TNIP1, TNS1, TNS3, TRIB3, TSC22D1, TUSC3, TXNDC11, UAP1, VEGFA, VGF, WFDC3, XPO6, ZNF106, ZNF395

Column: 41594_2022_819_MOESM5_ESM.xlsx-Alternative_TSS_genes-Unnamed_3
Caption: alternative TSS was induced in 85 genes and repressed in 64 genes (Supplementary Data **2**)  VHL-dependent alternative TSS genes and the translational effect
Genes (149): ADAM12, AK4, AKR1B1, AMOT, APBB1IP, ARHGEF39, ARID3A, ARID5B, ARL10, ARRDC2, ASL, ASTN2, ATP6V0C, ATP6V1E1, C3, CACYBP, CCDC51, CCN3, CCNG2, CCSER2, CEBPB, CES2, CHST9, CNDP2, CPNE8, CRYAB, CTSA, CTSD, DERA, DHRS13, DNAJC6, DPH1, EDN1, EGFR, EGLN1, ELL2, ENO3, ENOSF1, ERO1A, EVA1A, FABP6, FAM110B, FAM149A, FAM3A, FMNL2, FZD1, GAL3ST1, GALE, GALNT10, GET1, GPR146, GPR160, H2BC5, HERC3, HHAT, HLA-DRB1, HMGA1, HMGCS1, HOXA4, HSF2BP, IARS1, INTS3, JAZF1, JCAD, KCNJ15, KCNMA1, KSR1, LEPROT, LUZP1, LYRM1, MAPRE2, MCRIP2, MDM2, MIF, MITF, MIX23, MLLT3, MRPL14, MTCL1, MXI1, MXRA7, NCOR2, NEDD4, NEDD4L, NF1, NT5C, NT5C3A, OCEL1, OSBPL1A, PALM2AKAP2, PARN, PCGF5, PDHX, PHLDA3, PIGH, PIK3R3, PLAAT4, PLOD2, POFUT4, POM121C, PPAN, PPM1D, PPP1R13L, PPP1R16A, PPP4R2, PRKAA2, PRKCE, RABGAP1L, RASSF4, RGS5, RNF213, RNGTT, RORA, RTL8C, RUNX1, SEC23B, SFRP4, SIGIRR, SLC25A25, SLC43A2, SLC4A2, SNX25, SOD2, SP140, SPAG4, SPOCK1, STC1, SVIL, TCEA2, TERF1, TMCC1, TMEM205, TMEM44, TMEM45A, TNFRSF1A, TNIP1, TNS1, TNS3, TRIB3, TSC22D1, TUSC3, TXNDC11, UAP1, VEGFA, VGF, WFDC3, XPO6, ZNF106, ZNF395

Column: 41594_2022_819_MOESM20_ESM.xlsx-Extended_Data_Fig_9a-gene_id
Genes (41): ASTN2, CEBPB, CRYAB, CTSA, EGLN1, EVA1A, FAM149A, FZD1, GAL3ST1, GALNT10, GPR146, GPR160, HLA-DRB1, HOXA4, KCNMA1, LEPROT, LYRM1, MCRIP2, MXI1, OSBPL1A, PHLDA3, PLAAT4, PPP1R16A, PPP4R2, PRKAA2, RASSF4, RTL8C, SNX25, SPAG4, SPOCK1, STC1, TCEA2, TMCC1, TMEM205, TMEM45A, TRIB3, TSC22D1, TUSC3, UAP1, VEGFA, ZNF395

Column: 41594_2022_819_MOESM20_ESM.xlsx-Extended_Data_Fig_9a-gene_name
Genes (42): ASTN2, CEBPB, CRYAB, CTSA, EGLN1, EVA1A, FAM149A, FZD1, GAL3ST1, GALNT10, GPR146, GPR160, HLA-DRB1, HOXA4, KCNMA1, LEPROT, LYRM1, MCRIP2, MXI1, OSBPL1A, PHLDA3, PLAAT4, PPP1R16A, PPP4R2, PRKAA2, RASSF4, RTL8C, SNX25, SOD2, SPAG4, SPOCK1, STC1, TCEA2, TMCC1, TMEM205, TMEM45A, TRIB3, TSC22D1, TUSC3, UAP1, VEGFA, ZNF395

Column: 41594_2022_819_MOESM21_ESM.xlsx-Extended_Data_Fig_10e-gene_id; 41594_2022_819_MOESM21_ESM.xlsx-Extended_Data_Fig_10e-gene_name
Genes (38): ADM, AKAP12, ALDOA, ALDOC, APLN, ARHGAP22, BTG1, CARD10, CXCL8, E2F7, EDN1, EGLN1, ENO1, ENO2, ENPEP, ETS1, F3, FGF1, GAPDH, GPI, HK1, HMGCR, HMOX1, KCNMA1, LDHA, LOXL2, MYH9, PGAM1, PGK1, PGM1, RORA, SEMA6A, SERPINE1, SLC8A1, TGFB1, TGFBI, TLR3, VEGFA

Column: 41594_2022_819_MOESM21_ESM.xlsx-Extended_Data_Fig_10f-gene_id
Genes (332): ABCA3, ABLIM3, ACAP1, ACAT2, ADM, AGTPBP1, AK4, AKAP12, ALDOA, ALDOC, ALKBH5, ANKRD13A, ANKRD36, ANKRD36B, ANKRD37, ANKZF1, ANO7, APLN, ARB2A, ARFGEF3, ARHGAP22, ARID3A, ARID5B, ARLN, ARRDC3, ARRDC4, B3GNT4, B9D2, BCKDHA, BHLHE40, BNIP3, BNIP3L, BTG1, C17orf58, C1QL1, C1orf21, C21orf58, C2orf81, C8orf58, CA12, CALHM6, CAMK1D, CAMK4, CARD10, CCDC107, CCDC80, CCL28, CCNG2, CCNJL, CCSAP, CD274, CDC25C, CDCP1, CENPH, CENPK, CEP135, CEP192, CEP250, CHIC2, CHML, CIART, CLDN4, CMIP, CNRIP1, COQ8A, COX20, COXFA4L2, COXFA4L3, CSRP2, CXCL8, CYP51A1, DCBLD1, DCLRE1C, DCP2, DCUN1D4, DDIT4, DEPP1, DERA, DHCR7, DHRS13, DIPK2A, DNAH11, DNAJB2, DPYSL3, DTNA, DUSP1, DYNC2I1, E2F7, EDN1, EFNA3, EGLN1, EGLN3, ELL2, EMC9, ENO1, ENO2, ENPEP, EPS8L1, ERBIN, ERO1A, ETS1, EXOC1, EXOSC5, F3, FABP6, FADS2, FAM149A, FAM162A, FAM20C, FAM216A, FAM241B, FAXC, FBXL13, FOXN3, GAL3ST1, GAPDH, GAS2L3, GBE1, GLIPR1, GLTP, GPI, GPR146, GPSM3, GPT2, GYS1, H2BC5, HBEGF, HDHD5, HERC3, HILPDA, HK1, HMGCR, HMGCS1, HMOX1, HOMER2, HPCAL1, HSD17B7, HSF2BP, HSP90B1, IDI1, IGFBP3, IMPDH1, INSIG1, INSIG2, IRX3, ISG20, KALRN, KCNMA1, KCTD11, KDM2B, KDM3A, KDM4B, KIAA1191, KIAA1755, KIFAP3, KMO, KRCC1, LBH, LDHA, LNPK, LOC112694756, LONP1, LOX, LOXL2, LPCAT1, LRRFIP1, LSM11, LURAP1L, MAP1B, MAP2K1, MIF, MIMS1, MLYCD, MNS1, MPI, MRPL14, MRPS6, MSMO1, MTCL1, MTFP1, MTR, MTUS1, MVD, MVK, MXI1, MXRA7, MYH9, NAP1L1, NCKIPSD, NCOR2, NDRG1, NDUFC1, NEDD4, NEDD9, NF1, NOL3, NR3C1, NUDT11, NXPH4, OCEL1, P4HA1, P4HA2, PAICS, PAM, PDK1, PDK3, PER3, PEX11A, PFKFB4, PGAM1, PGK1, PGM1, PHEX, PHF10, PHKA2, PIGA, PIH1D1, PLAGL1, PLOD2, PM20D2, PMP22, PNRC1, POFUT4, POLR2H, PORCN, PPP1R13L, PPP1R14C, PPP1R3C, PPP2R5B, PRELID2, PTPRR, QSOX1, RAB20, RAB42, RAB8B, RASSF4, RBCK1, RELT, RETREG1, RIOK3, RIT1, RLF, RNASE4, RNF145, RNF24, RNMT, ROPN1L, RRAGA, RTKN2, SAMD4A, SAP30, SCD, SCN9A, SEC14L2, SEC14L6, SEC61G, SEMA5B, SEMA6A, SEMA7A, SERPINB8, SERPINE1, SGTB, SKA1, SLC15A4, SLC16A3, SLC1A1, SLC25A36, SLC2A1, SLC2A3, SLC36A4, SLC7A5, SLC8A1, SMAD7, SMPDL3A, SNTA1, SNX25, SORBS1, SPAG4, SPNS2, SQLE, SRSF9, SSBP2, STARD4, STBD1, STC1, STC2, STX2, SYT13, SYTL2, SYTL3, TAGLN, TBC1D25, TBXAS1, TDP1, TGFB1, TGFBI, TLCD3A, TLE6, TLR3, TMCC1, TMEM44, TMEM45A, TMSB10, TNFAIP6, TNFAIP8, TNIP1, TNNT1, TNS1, TPI1, TRAIP, TRIB3, TRNAU1AP, TSC22D3, TSPAN2, TTLL7, TUBA4A, TUBB6, UACA, UAP1, UBA6, VCAN, VEGFA, VIM, VKORC1, WASHC3, WDR54, WFDC3, ZNF160, ZNF292, ZNF395, ZNF654, ZNF93

Column: 41594_2022_819_MOESM21_ESM.xlsx-Extended_Data_Fig_10f-gene_name
Genes (331): ABCA3, ABLIM3, ACAP1, ACAT2, ADM, AGTPBP1, AK4, AKAP12, ALDOA, ALDOC, ALKBH5, ANKRD13A, ANKRD36, ANKRD36B, ANKRD37, ANKZF1, ANO7, APLN, ARB2A, ARFGEF3, ARHGAP22, ARID3A, ARID5B, ARLN, ARRDC3, ARRDC4, B3GNT4, B9D2, BCKDHA, BHLHE40, BNIP3, BNIP3L, BTG1, C17orf58, C1QL1, C1orf21, C21orf58, C2orf81, C8orf58, CA12, CALHM6, CAMK1D, CAMK4, CARD10, CCDC107, CCDC80, CCL28, CCNG2, CCNJL, CCSAP, CD274, CDC25C, CDCP1, CENPH, CENPK, CEP135, CEP192, CEP250, CHIC2, CHML, CIART, CLDN4, CMIP, CNRIP1, COQ8A, COX20, COXFA4L2, COXFA4L3, CSRP2, CXCL8, CYP51A1, DCBLD1, DCLRE1C, DCP2, DCUN1D4, DDIT4, DEPP1, DERA, DHCR7, DHRS13, DIPK2A, DNAH11, DNAJB2, DPYSL3, DTNA, DUSP1, DYNC2I1, E2F7, EDN1, EFNA3, EGLN1, EGLN3, ELL2, EMC9, ENO1, ENO2, ENPEP, EPS8L1, ERBIN, ERO1A, ETS1, EXOC1, EXOSC5, F3, FABP6, FADS2, FAM149A, FAM162A, FAM20C, FAM216A, FAM241B, FAXC, FBXL13, FOXN3, GAL3ST1, GAPDH, GAS2L3, GBE1, GLIPR1, GLTP, GPI, GPR146, GPSM3, GPT2, GYS1, H2BC5, HBEGF, HDHD5, HERC3, HILPDA, HK1, HMGCR, HMGCS1, HMOX1, HOMER2, HPCAL1, HSD17B7, HSF2BP, HSP90B1, IDI1, IGFBP3, IMPDH1, INSIG1, INSIG2, IRX3, ISG20, KALRN, KCNMA1, KCTD11, KDM2B, KDM3A, KDM4B, KIAA1191, KIAA1755, KIFAP3, KMO, KRCC1, LBH, LDHA, LNPK, LONP1, LOX, LOXL2, LPCAT1, LRRFIP1, LSM11, LURAP1L, MAP1B, MAP2K1, MIF, MIMS1, MLYCD, MNS1, MPI, MRPL14, MRPS6, MSMO1, MTCL1, MTFP1, MTR, MTUS1, MVD, MVK, MXI1, MXRA7, MYH9, NAP1L1, NCKIPSD, NCOR2, NDRG1, NDUFC1, NEDD4, NEDD9, NF1, NOL3, NR3C1, NUDT11, NXPH4, OCEL1, P4HA1, P4HA2, PAICS, PAM, PDK1, PDK3, PER3, PEX11A, PFKFB4, PGAM1, PGK1, PGM1, PHEX, PHF10, PHKA2, PIGA, PIH1D1, PLAGL1, PLOD2, PM20D2, PMP22, PNRC1, POFUT4, POLR2H, PORCN, PPP1R13L, PPP1R14C, PPP1R3C, PPP2R5B, PRELID2, PTPRR, QSOX1, RAB20, RAB42, RAB8B, RASSF4, RBCK1, RELT, RETREG1, RIOK3, RIT1, RLF, RNASE4, RNF145, RNF24, RNMT, ROPN1L, RRAGA, RTKN2, SAMD4A, SAP30, SCD, SCN9A, SEC14L2, SEC14L6, SEC61G, SEMA5B, SEMA6A, SEMA7A, SERPINB8, SERPINE1, SGTB, SKA1, SLC15A4, SLC16A3, SLC1A1, SLC25A36, SLC2A1, SLC2A3, SLC36A4, SLC7A5, SLC8A1, SMAD7, SMPDL3A, SNTA1, SNX25, SORBS1, SPAG4, SPNS2, SQLE, SRSF9, SSBP2, STARD4, STBD1, STC1, STC2, STX2, SYT13, SYTL2, SYTL3, TAGLN, TBC1D25, TBXAS1, TDP1, TGFB1, TGFBI, TLCD3A, TLE6, TLR3, TMCC1, TMEM44, TMEM45A, TMSB10, TNFAIP6, TNFAIP8, TNIP1, TNNT1, TNS1, TPI1, TRAIP, TRIB3, TRNAU1AP, TSC22D3, TSPAN2, TTLL7, TUBA4A, TUBB6, UACA, UAP1, UBA6, VCAN, VEGFA, VIM, VKORC1, WASHC3, WDR54, WFDC3, ZNF160, ZNF292, ZNF395, ZNF654, ZNF93

Column: 41594_2022_819_MOESM11_ESM.xlsx-Fig_4a-gene_id
Genes (74): AKR1B1, ARHGEF39, ASTN2, CEBPB, CRYAB, CTSA, CTSD, DERA, DHRS13, DPH1, EGFR, EGLN1, ENOSF1, EVA1A, FABP6, FAM149A, FZD1, GAL3ST1, GALNT10, GET1, GPR146, GPR160, H2BC5, HLA-DRB1, HOXA4, IARS1, KCNMA1, LEPROT, LUZP1, LYRM1, MCRIP2, MIF, MRPL14, MXI1, NEDD4, NEDD4L, NF1, NT5C, OCEL1, OSBPL1A, PALM2AKAP2, PARN, PCGF5, PDHX, PHLDA3, PLAAT4, PPAN, PPP1R16A, PPP4R2, PRKAA2, RASSF4, RGS5, RNGTT, RORA, RTL8C, SIGIRR, SNX25, SPAG4, SPOCK1, STC1, TCEA2, TERF1, TMCC1, TMEM205, TMEM44, TMEM45A, TRIB3, TSC22D1, TUSC3, TXNDC11, UAP1, VEGFA, WFDC3, ZNF395

Column: 41594_2022_819_MOESM11_ESM.xlsx-Fig_4a-gene_name
Genes (75): AKR1B1, ARHGEF39, ASTN2, CEBPB, CRYAB, CTSA, CTSD, DERA, DHRS13, DPH1, EGFR, EGLN1, ENOSF1, EVA1A, FABP6, FAM149A, FZD1, GAL3ST1, GALNT10, GET1, GPR146, GPR160, H2BC5, HLA-DRB1, HOXA4, IARS1, KCNMA1, LEPROT, LUZP1, LYRM1, MCRIP2, MIF, MRPL14, MXI1, NEDD4, NEDD4L, NF1, NT5C, OCEL1, OSBPL1A, PALM2AKAP2, PARN, PCGF5, PDHX, PHLDA3, PLAAT4, PPAN, PPP1R16A, PPP4R2, PRKAA2, RASSF4, RGS5, RNGTT, RORA, RTL8C, SIGIRR, SNX25, SOD2, SPAG4, SPOCK1, STC1, TCEA2, TERF1, TMCC1, TMEM205, TMEM44, TMEM45A, TRIB3, TSC22D1, TUSC3, TXNDC11, UAP1, VEGFA, WFDC3, ZNF395
